Gene lists read by software from the paper's tables and supplementary files (Rummagene). Names were converted to human gene symbols, whatever the organism studied; row order is not kept.

Genes (15): GAPDH, HK2, LDHA, MT-CO2, MT-CYB, MT-ND2, MYC, PFKFB3, PFKM, PKM, SDHA, SLC2A1, SLC2A4, SYK, TFAM
Column: 12974_2025_3624_MOESM1_ESM.docx-0-Gene

Paper: PMC12825245
